Source: Rummagene, which extracts columns of genes from supplementary tables. Genes are given as human symbols even where the study used another organism, and not in the table's order.

Genes (26): MLC1, CLN6, ASPA, ABCD1, SUCLA2, SDHAF1, HSD17B4, PEX13, SURF1, HEXB, PPT1, SLC17A5, GLB1, POLG, GJC2, GALC, PEX14, NDUFS7, NDUFS1, POLR3B, PLA2G6, RNASET2, L2HGDH, EIF2B4, FUCA1, HEXA
Column: 41598_2021_Article_82778.nxml--Gene
Caption: Thirty-eight novel variants were identified in 40 patients (Table **2**)  Novel variants identified in this studyPOLR3BSLC17A5ABCD1RNASET2ASPAEIF2B4FUCA1GALCL2HGDHMLC1GJC2PEX13PEX14HEXBHEXAPLA2G6GLB1SUCLA2POLGSDHAF1SURF1PPT1CLN6HSD17B4NDUFS1NDUFS7

Genes (19): ARSA, CSF1R, PEX16, CYP27A1, EARS2, PEX1, EIF2B3, ABCD1, EIF2B2, DARS2, EIF2B1, ASPA, HYCC1, EIF2B4, EIF2B5, ACOX1, ALDH3A2, NOTCH3, FUCA1
Column: 41598_2021_82778_MOESM1_ESM.docx-2-Gene
Caption: ataxia, tremor, seizure, macrocephaly, nystagmus, cognition and learning impairment (Table 1 and Supplementary Table **2**)  Supplementary Information

Genes (19): HTRA1, TYROBP, TREX1, GJA1, SAMHD1, PEX10, PEX12, GBE1, RNASEH2B, GALC, GFAP, TREM2, HEPACAM, RNASEH2A, HSD17B4, GJC2, RNASEH2C, PEX19, PEX2
Column: 41598_2021_82778_MOESM1_ESM.docx-2-Gene_1
Caption: ataxia, tremor, seizure, macrocephaly, nystagmus, cognition and learning impairment (Table 1 and Supplementary Table **2**)  Supplementary Information

Genes (18): POLR3B, PEX13, PEX5, SUMF1, MLC1, PEX7, PLP1, TREX1, L2HGDH, PEX26, SOX10, PEX6, SLC17A5, POLR3A, SAMHD1, PEX3, PSAP, PEX14
Column: 41598_2021_82778_MOESM1_ESM.docx-2-Gene_2
Caption: ataxia, tremor, seizure, macrocephaly, nystagmus, cognition and learning impairment (Table 1 and Supplementary Table **2**)  Supplementary Information

Genes (36): EIF2B3, PLA2G6, EIF2B5, PLP1, HYCC1, GJC2, POLG, GFAP, ASPA, CLN6, GLB1, SDHAF1, MLC1, NAGLU, SUMF1, HSD17B4, SURF1, RNASET2, PEX7, PEX13, SUCLA2, PPT1, EIF2B4, HEXB, NDUFS7, RARS1, FUCA1, POLR3A, HEXA, ETFDH, SLC17A5, POLR3B, GALC, ABCD1, L2HGDH, BTD
Column: 41598_2021_82778_MOESM1_ESM.docx-3-Gene
Caption: ataxia, tremor, seizure, macrocephaly, nystagmus, cognition and learning impairment (Table 1 and Supplementary Table **2**)  Supplementary Information

Paper: PMC7864965
